Paper: PMC4048279
Source: Rummagene, which extracts columns of genes from supplementary tables. Genes are given as human symbols even where the study used another organism, and not in the table's order.

Column: pone.0099509.s002.xls-FA_EWAS-Genes
Caption: complete list of all CpGs and SNPs (including annotations) shown in Figure 2, see **Spreadsheet S1**  Complete list of all CpGs and SNPs (including annotations) shown in Figure 2 . (XLS)  Click here for additional data file
Genes (625): OSBPL1A AGRN RBMS1 SKOR1 ADCY5 ABHD8 PCGF3 TRIO MYORG TRAPPC9 PLPBP TLCD2 BFSP2 TPGS1 CEND1 BRPF3 CPLX2 PLAC9 POM121 CPXM2 C10orf90 AJUBA SEZ6L2 OTX1 CLEC16A COA1 HEXIM2 INPP1 ING3 FAF1 MTSS1 CTSF SNAP25 PKNOX2 APTX JDP2 NALF1 NFIL3 RNF44 RPH3AL PRRC2A NT5DC1 MAS1L FAM131A LMNB1 CCDC93 HHIPL1 CACNA1I KLHL22 RPS27 COL6A1 SERPINA12 MAP2K2 TMED4 EXO1 PCM1 NISCH POGLUT3 HTR4 APOC1 LRCH4 ZNF24 SCAND3 HLA-A TRIM47 CHRM1 SLC52A1 TAOK3 RBFOX3 THSD4 CD96 NAB2 HOXB8 ZNF230 COMMD3 MGLL FZD7 BBS10 RPUSD2 UNG UST GRIK4 LNPEP SSBP3 QTGAL TCEA1 CNPY3 ACBD6 JAK2 RAB3C PPRC1 PBX2 TGM1 NXN CMYA5 BSG PITPNM2 PFKFB2 PMM1 MYO1F TACSTD2 CAMK1G TFG FNDC7 EXOC6 CCDC15 PPP1R12C PPP2R5C AGAP1 NRBF2 CCDC190 STK31 TLE2 AMN SSU72 YBX1 PLXNA1 NUAK1 GRAMD1C ZBTB35 YPEL4 KMT2C PRG2 PNPLA6 CAMK2B CACNA1H ALDH9A1 LHFPL6 ADCYAP1 CHKA GAB1 ABHD5 PPP1R3C SEC14L1 NCCRP1 MGMT CXCL5 CLCN6 UNKL TMOD3 ASCC2 ADH5 CPSF1 MCTP1 SFRP2 RANBP17 LMF1 PDGFB MRAP IDI1 MBOAT2 B4GALNT4 GSTA1 PRR27 IGF1R ARL15 CROCC ASB18 CMTM4 CLPTM1L BAZ1A C4orf17 SFSWAP ZZEF1 SPAG7 SIAH3 TMEM175 INPP5A ZFHX3 GHSR EIF4G1 DUSP5 PERP KIRREL3 DIP2C HBM EBF4 YWHAG ANKRD33B ASIC4 ANKRD24 SPN PLEKHH3 AKR1C4 COL6A5 SERTAD4 TBC1D22A KIFAP3 CA10 H4C2 EGLN1 MRPL44 AMOTL1 SDK1 ALKBH3 DZIP1L GFRA2 ANKFY1 TNFRSF8 COX6C PNPT1 IRF2BPL DNER RD3 FBXO31 DHRS12 DOP1A PHRF1 CBFA2T3 TELO2 NRP2 KLHL33 ACVR1 FAM117B PGR GALNT15 ZNF331 TOR3A CKLF ZBTB2 APLP1 XPO1 HTT GRHL3 SHOX2 PWWP2B ZNF418 SPATS2 DTX3 HES3 PGAM2 VEGFA CSF2 MOCS1 CCDC63 HNRNPA0 SEMA3A RGL3 RGMB MMP20 DDX52 BLOC1S2 PRDM16 KPNA3 MXRA8 NKX2-6 GBA2 BRD9 EEFSEC C15orf61 DAZAP1 KMT2A DENND5A ALKAL1 DPP4 ID1 TCF21 BOC RAB7A TNFRSF1B PSMB3 ABR MACROH2A2 PLBD1 MTHFSD EMC3 RBPJ JAM3 PLTP PRKCZ PAK5 ENTPD4 ROBO3 CACNG8 CDKAL1 MANSC1 RBBP9 ADGRD1 TBC1D16 NPNT VIM TSLP TBCD ZNF502 NR3C1 PRSS27 ACTN4 IGF2BP3 POLE SETD1B ADCY6 PER3 CAVIN1 PSMB8 SLC10A4 HLA-DOA PTGFRN TNFRSF21 SLC44A2 PDE4D FZD4 FAM117A CST8 RUNX2 BMS1 TMCC2 PTPRN2 CCDC88A TRPV4 WSB2 DAB2 ZDHHC4 SCNN1G ARHGAP18 CTTN HACD1 MTFR1 EGFLAM CCNG2 PPIP5K1 SH2B3 TERT STK40 NXPH1 PDCD6 DGKZ BEST1 WDR55 SIK3 MORN1 NCK1 SLC6A4 ZNF25 NAV2 SLC5A12 WTAP ARHGAP24 CENPT BTN3A1 C4orf36 APC HECA LRCH1 DNAJC12 PRKCD ELK3 PTPRR NPR1 CYCS MTO1 CASZ1 UFC1 KCTD9 TPRN EIF4EBP1 ORAI1 MAPK8IP3 EIF6 ERCC1 TLE4 MTDH BANP PCNX4 RBP7 ARRDC5 HLA-DPB1 PLS1 GARIN3 UBALD2 SLC29A2 PLEKHH1 CYFIP1 INTS6 SLC49A3 GAL3ST4 TSNARE1 RAB40B OLIG2 MMEL1 PFKP SMPDL3A IQGAP2 RAB29 SMARCAL1 RALA NPDC1 SPINK7 SORCS2 APBA2 PCNX1 MELTF MYNN KCND3 XRCC2 COL1A1 SZRD1 ATP2C2 ARID3A CRY1 KCNQ1 ZC3H12D ISL1 MKX HOOK2 MCPH1 SEH1L TERF2 PTPRT CASTOR1 SLX9 FFAR4 FEM1C ZNF132 DCAF8 AKT2 C2CD2L OPCML BPIFB1 PLCB2 NRG2 NEUROD1 EXT1 CEP112 EDN1 IFI30 TECPR2 SLC38A1 RIMBP2 AACS SF1 SPINT1 SUGP1 PSMD14 DHX15 ENTPD3 DBH PPM1B TUBGCP2 ANKLE2 ADO TMEM132D SGSM2 SPINK2 EIF3J HSPBP1 NF1 GNG7 SND1 RPL10L MYOCD NRXN3 MCM2 ECHDC3 PAK4 RCBTB2 IFT140 TGS1 TRAPPC12 ZNF233 CFL1 DMRT1 FBXL15 CAPN9 ZXDC SGK1 PNISR GBA3 ATXN1 NFKB2 GTPBP1 EIF3D FOXK1 DHRS7C GABBR1 SFTA2 FXYD6 TMEM201 FHIT BRD2 FAT4 KIAA1586 EXOC6B CCDC71 CGNL1 APH1B BTBD2 FUT1 FADS6 HIP1R C11orf86 RFX4 PPP1R14A HLA-DMB LRMDA ARID1B SRP9 HYOU1 EXOSC4 IQSEC1 DGLUCY SOX15 GALR1 PIP4K2C TRIB3 GNG12 MAD1L1 TFAP2B PHKG1 RALY SYCE3 ZNF180 INS-IGF2 PDP1 NUBPL CASC3 OLFM2 DMTF1 SERPINH1 TMEM168 ADGRL1 ZC3H12A SLC26A9 TRIM31 CRCP R3HCC1 PARD3 CDHR5 GNAL CRADD ZNF83 MTR COL23A1 TRIM4 TP53INP2 ENGASE GINS2 ATOH8 PRDM11 ATP8A1 DHX58 STRA8 SPMIP4 PRPF8 SPATA22 ZBTB7A CASP8 EIF2AK4 NR2F6 ERBIN CCAR1 COTL1 RASL12 TECPR1 IGIP HNRNPU MICAL1 SECISBP2L ZNF880 ATP6V1C1 ADAP1 CUTA ERICH1 SOX21 ACBD5 KLF13 KCNF1 GNLY CCDC127 IL1B RASSF5 FN1 SLC17A6 FLG ODAD4 ADGRG6 RCOR2 BATF ZDHHC14 DAB1 PRXL2A NFATC2IP WDR19 SLC29A4 TMEM108 EXOSC6 TEAD4 ZNF518B ATG4D SUMO2 CREBL2 GATAD2A RPL6 ZC3H3 SPICE1 TNFRSF10A EGFL8 CDH23 EMP3 MFAP1 AHDC1 NCOR2 AP2A2 ZMPSTE24 CACNA2D2 IRF2BP2 HNRNPAB ZHX2 ADGRG5 CRLF1 APPL1 MICB ARID1A MSRB2 GMPPA EPB41L5 GRPEL2 EHMT2 CFAP73 SUB1 OR1C1 DHX16 EDNRA ADGRV1 ETV1 XXYLT1

Column: pone.0099509.s002.xls-Sterol_EWAS-Genes
Genes (183): RB1CC1 SRSF10 BPHL TTBK1 ERGIC1 CDKAL1 TESMIN CREB3L3 APOL1 RGR NEB KIF5B GCK D2HGDH AKAP1 CRMP1 PRDM16 EPHA1 RBM11 KRT13 SYNRG CEP72 HOXA3 PROSER2 TSNARE1 EIF4E BAG6 SGCZ UVSSA MYO16 CPLX1 AKAP19 VSNL1 TMEM18 VPS26A ITFG2 RNF130 EVX1 IQSEC1 MAST3 MGAT3 UGGT2 BCAR1 GTF2H4 UBE2D1 DCUN1D1 SHANK3 TRPM8 RNF216 CDC37 GATA4 SMOC2 MOV10 MAML3 TACSTD2 TBCD SORCS2 ZNF669 CELSR1 GALR1 RHOT2 ABR SLC22A1 SH3PXD2A JAK3 MGLL KRT27 STRAP TELO2 PAXIP1 KIF26A AP2A2 GNB4 DOLPP1 SLC39A11 DYNC1H1 IL1RAP TNK2 SPRN KIF1B SCGN COX19 DCTN4 DGKD MKX NKX2-8 COL4A2 FUT6 MLANA STAB1 TRAPPC9 UBE2I TMEM71 PRKAR1B IER3 PDGFRL BRCA2 RAB3C CCSER2 STPG3 RHOBTB1 CLCA4 CYP21A2 OPA1 PCGF3 C6orf52 SHLD2 APLP1 DDAH1 PWP1 BUB1B TRIM3 FRS2 PIP4P1 TBCK RASA3 HSPA1L GRIN2D ANTXR2 ACADS ATP2B4 DNAH10 PSMB10 TESC ALDH3A2 CLMP ENTREP2 APBA2 PTPN21 CYP27A1 ACYP1 PTPRN2 FBP2 UNKL DIP2C BRSK2 HSP90AA1 TCEA1 OS9 ATF6B HEPACAM2 FOXRED1 RANGAP1 EXOSC2 KHDRBS1 NFATC1 VPS72 SOX5 SUGP1 PEX11G CBFA2T2 NEURL4 TRIM41 ZNF12 ATAD3B SLFNL1 CCDC154 MYPOP PLA2G4E CD247 ESS2 PAOX COL6A3 GALNTL5 TNS3 COL11A2 FBXL16 TTC7B VASP FGF18 SYNJ2 PITPNC1 KCP TXNDC11 FRMD4A CCDC137 RAB3A TRIP13 SOX13 AOPEP ZNF682 DNAH17 LMTK3

Column: pone.0099509.s003.xls-FA_EWAS-Genes
Caption: complete list of all CpGs and SNPs (including annotations) shown in Figure 3, see **Spreadsheet S2**  Complete list of all CpGs and SNPs (including annotations) shown in Figure 3 . (XLS)  Click here for additional data file
Genes (885): DISP3 LOXL4 KDM3B VKORC1L1 GJC2 LRFN2 CAMSAP3 PLCH1 RASA3 MSL2 FOXJ3 PRMT6 DDIT3 PDIA5 CHD5 OR10W1 TNXB NELFA HNRNPA1L2 PRDM8 TRAPPC12 NOVA2 IL2RA WDR27 SSC5D PRIMA1 ERICH5 SLC36A3 PCNT ANK3 KLHL17 CHST3 PSME3 CCSER1 KCNS2 NOXA1 KBTBD2 GABRR2 RXFP1 PPFIA1 MCOLN1 CHGB PLCH2 UNC13A OSBP2 ZBTB44 ZNF420 SAMD12 INPP5A PKN2 GLG1 CCN1 DAZL NXPH1 SPEG FOXF1 MXRA8 ZFHX3 PDE4D NFXL1 SRRM3 RASSF4 TERB2 HIP1 HRNR ZFPM1 PLEKHG1 MPC2 MAD1L1 MMP17 RPS5 SPMIP8 NRBP2 GCA PHIP LUC7L2 SLX4 MAML3 BEST1 SAC3D1 ATP2A3 RPS10 PRKCE GUCA2A ASIC1 CKLF STK11 ZNF554 TLK1 BMPER PLPP2 SNAPC3 CRLS1 ANAPC1 ANO7 CLDN19 PON2 FAM13B MYO5A LCN15 TPD52L2 PKNOX2 GALNS PARD3 STXBP3 RASSF1 ZMAT2 SYCP1 UNC80 COX7B2 ZNF585A NEIL2 HERC4 RIMBP2 RARRES2 SPNS2 NRXN3 RGS9 UCHL3 CYFIP1 GLI4 RAD51 NTM NRP2 HTR2A ANGPTL5 EYA4 TVP23B MTHFS ARHGAP10 VWA2 CEP162 CEP152 FBXL4 MKLN1 TUT4 MAP4 PGGT1B VPS36 CDHR2 KRABD3 SMTN PRKG1 CYP2F1 TMC6 DPP9 CASR PCNX2 N4BP1 TBX4 SBNO2 TET3 KLHL29 RAB11B IHH SPPL2A ZNF709 NDUFS8 PRDM16 CBX7 SVIL TTLL11 TUT1 PXN TXNDC5 KCNN1 BMP8B DENND2B HPCAL1 PRKCZ KCTD5 RGL2 ARMC8 RBAK PRRX1 GCLC OLFM1 CFAP58 CLK3 NAV1 CSNK1E GPBP1L1 FAM169A NRSN1 ARHGAP22 TTC21A PRSS27 KIF19 ACOX3 ATP9B CARMIL3 BAK1 PTPRN2 DENND4B C1orf198 CABS1 SPRR4 OTUB2 TPPP HMBS FRMD1 GABRB2 MTF1 IFI16 PRELID3B TIMM13 CAMLG NDUFA5 USP3 MICB PLOD1 SEMA6B TRAPPC9 PEX5 KALRN ZNF233 FBXO31 ZDHHC19 UCKL1 USP39 GABBR1 MAST2 TFAP2B TNKS2 RHOT2 RASAL1 TNPO1 SRP9 HMG20B MTNR1B LMAN2 MTSS2 SH3PXD2A ROBO3 PRKAA2 SNIP1 GATB MC1R ABCA1 FAN1 MLKL ATPAF1 KCNAB2 PLEKHH3 DUT NFRKB EBF3 NT5C1A GRHL2 C10orf67 CORO2B GCC2 IRF2BPL ZNF600 MOB1B ATP11A OSR1 EIF2AK1 CCDC127 RPSA2 NINJ2 RGS3 WT1 NDFIP2 ADARB2 ITIH5 SORBS1 NUDT6 YKT6 OASL ULBP1 SRMS DSTYK SNX10 CX3CR1 UBE2L6 DOCK6 TMEM68 PXDN NCBP3 UMODL1 STEAP2 CYTH2 HS6ST3 SCP2 SHTN1 HHAT NLRP3 UNC5B TFR2 LRSAM1 FAM167B LIPK CTNNAL1 TYMP PITX2 APOL3 HSPA4L UST CARD19 ZNF816 SOX5 GTF2I MRPL55 STAG1 MSLN PTPRK ART4 SYCE1L VPS11 PPIC EIF3L TAC3 TAP2 FAXC C1QC ARF5 PSMB8 FOXK1 PRMT9 DUSP2 CFAP20 ERCC5 NTAN1 MIF FAT1 C7orf25 GTF2F2 SYNRG QTRT1 FAM53B SEC24D RLN3 PAOX SEPHS1 OBSL1 DHRS13 SCAMP2 LHX2 APBB2 MAGI1 NDUFB4 NANP SPAG8 ORAI1 MORC3 HLA-DRA ADCY5 DLEC1 PAFAH2 GBA3 SEMA3B KRT75 CEP72 MAP3K13 SCG5 CCBE1 LPIN1 UBE2J2 TMIE TRIM6 SEMA5A ABCG5 SLC5A10 RAVER2 PDLIM5 SH3PXD2B COL1A1 TMEM82 KNDC1 PSMB3 ITPKB ARID1A ZNF311 LRCH1 TNK2 SMG9 IL1RN B3GLCT TMEM237 IER5L AMIGO2 ZNF284 DTX1 RARB PPY LDLRAD3 AZIN1 CRISPLD1 TRIM62 PAX5 ATXN7 HMGN2 TBCD MOGS ZC3H14 BRWD1 PTPRQ TTC9B SLC19A1 TTLL10 CTDSP1 NFASC PRB4 CMIP UCP2 PGR PEPD RUNDC3A YTHDF3 GNRH2 CDK4 CSNK2B MYO16 SERPINB7 SDK1 WASF3 TENT4A RAB5B STK17A WARS2 PDE4C CLCN7 ABHD8 ERICH1 LAMP1 QRICH1 NRDC CRACR2B DENND3 PIEZO1 NRIP1 PKD1 SEC16B MMD2 CANT1 LTF CASS4 PRKAB2 SOX11 FAM50B AP2A2 SH3BGRL2 C6orf132 ZSCAN5A DPH6 GRIN2B RNASE9 CBFA2T3 EXPH5 SIK2 IQCE FGF18 MARCKSL1 DNAH17 SENP5 MDN1 LPCAT1 IGFBP7 HSPA6 ST6GAL2 CUX2 FOXC2 ELK3 PAX3 COL11A2 ADGRB1 DOC2B MYCN RAD54L SEC23B CNTRL FGGY ZAR1 SATB2 TMEM26 TRHDE SMC1B FOXQ1 SCMH1 CIZ1 SH2D4A HLA-B ARLN RETREG1 TSPEAR CDC42BPB MED10 RXRB SLC43A2 KCNQ1 PAN2 B4GALNT4 MLLT10 LIG3 ID4 ADAP1 CHRNA10 GAS2 MGMT HDAC2 MATN1 COL4A2 ZGRF1 SCAPER DOK2 CCDC124 EFCAB11 CABLES2 RAB26 RAB3C ANP32A F2R PARVA AADAC MAB21L3 EOMES HELZ2 PIGM LIMS2 BTBD19 KCNT1 ZNF577 NR3C1 ENPP7 BCL2L13 RNASEH2B BAX KCNS3 SOX21 BRD9 PKN1 UQCRFS1 PRR5L LONP1 CNBD1 FZD7 HEG1 ELL3 EFEMP2 CHN2 TPI1 NPHP1 SP8 SLC25A18 LMNB2 GAB2 N4BP2 EML4 RUVBL2 GNB5 C20orf202 OR8H3 GABRB1 IDUA PLD3 NAALAD2 CCDC167 CYB5R1 ZNF337 SNX11 BCKDHB NPHP4 CD177 DNAJA4 DIO1 VWA5B2 NRIP2 CD274 DAW1 CKB TMEM178A JUN NOTCH4 DNAJC1 CWC27 INSM2 SSR2 NUP50 DYNC1I2 COL4A1 AGTRAP CLEC4C EPHB3 C4orf50 FAM89A TSC2 SLIT1 PANX2 FAM178B FAM20B AK8 CYP4F8 AKAP13 FAAP100 BANP NCOR2 LRIF1 SETDB1 VWA1 CREB5 EPHX3 GRM4 FAM222A STC2 GTF3C1 TTC1 CCDC28A ZFAT ZFYVE28 CACNA1I RPP30 H1-8 ESPNL AIRE PRKCB PLAGL2 MICALL2 TK1 CDK14 SEC14L1 OLA1 HS3ST3B1 DNAAF8 FOLR1 C14orf180 CEP85L MYEF2 MFSD2B ACOT7 PRKCQ CD59 NGFR LIPE TRMU KLC1 TM9SF4 PCDHB7 SFRP1 GAK GPATCH3 BNIP3 HRH1 MCF2L CADM1 SLC7A5 OXT CSPG4 LRP1 DEUP1 GRK7 ADAMTS19 C3orf52 KBTBD3 RORC FAM135B NFIX RFC3 THNSL2 SERPINE1 TMEM74 PPP2R5C VWA3B GALNT10 MYRIP GJD4 BRF1 PAPPA2 RPS6KA4 CNPY4 NT5DC1 ACY3 NFATC2 CAPN15 KANK2 SLC4A11 SCNN1G PAMR1 ZHX3 PGBD5 RPTOR WNT16 PDLIM3 HLA-C SFMBT1 VARS1 LHX4 LRP5 CPNE5 GMDS PROZ SYT6 ZNF837 ADAT1 TSC1 SPINK8 CRIM1 HLA-E SOWAHB GCNT2 TFPI2 WNT3 HSPBP1 DDX17 TBC1D9 GSG1 TGFB1I1 ADAMTS17 EPB41L2 INTS4 FAM107A SLC17A6 CPNE4 ZNF671 UBXN4 LDHB SLC25A13 FGF10 RGS12 MYH14 POU5F1B MYH3 GSE1 C1orf52 COL9A3 KIF21B HLA-DPA1 ERCC2 ARL14EP C6orf136 MYO7A PADI3 TERT PDGFD ZCCHC8 SCN11A CHLSN UNC119 MAP4K3 SRFBP1 SLC28A1 DIP2C GAS7 ELOVL4 LHX8 ACSL1 NR5A1 SLC25A35 NPY5R BICD1 FNDC3B JRK PPP2R5B HHIP CELF4 M1AP SLC16A3 CFAP74 LTBP1 HEMK2 GTPBP8 DIPK2A IBTK GSTP1 ANKRD6 APBA3 GALNT14 ENTPD1 PROM2 PFKFB3 ABCA2 CACNG4 CHID1 GALNT9 HDDC2 CPSF4L RMDN2 FRAS1 CAPN2 CORO7 PLA2G4D RNF187 CSNK1G2 GAB4 DEPDC7 NECAB2 PFDN5 SOBP HDAC4 ZNF394 POLR1E PLEKHG5 C1QTNF1 CPOX SH2D4B FGFBP3 RERE RIOX2 HOXD3 TEP1 OTUD3 YIPF1 EMC2 TSLIG3A AKT2 CNTN2 COMMD3 CTNNA1 RB1CC1 TMEM184A IQSEC3 ARID1B APOC3 TMEM52 ATG101 STAB1 PRKACA PUS7 ADAM8 MEGF6 ANXA2R TAF3 ROGDI GYS2 PRPF39 FOXF2 CNOT1 ESR2 DNAJC15 HOXA5 GNG7 PITX3 TMEM125 SYNPO USP14 ZNF155 SBF1 AHRR TRABD2A EN1 RPL7L1 GOSR1 TMCO6 NXN SYT8 ITPKA MCTP2 MTHFD2 ZNF827 LRPPRC GRAMD2B TRRAP COX16 AOAH DNAAF19 DCAF11 HEBP2 SLCO2A1 FGF5 SLC38A1 CRYBA4 RHCG TCF19 CA10 MYOG ID1 HPSE2 EIF2S2 FIS1 HPCAL4 GBX2 FAM229B CACNA1H KIAA1217 GRB10 CBX5 ZNF688 HEXD ZNF251 CENPT PAGR1 TBXT KNL1 KIAA1614 SMOC2

Column: pone.0099509.s003.xls-Sterol_EWAS-Genes
Genes (289): PTPRN2 H2AZ2 ZNF639 FAM209B CMIP HIVEP3 PAK4 ZNF410 IGFBPL1 GATA4 DUOX1 PMS1 ABHD1 KNDC1 NBPF4 ATPAF2 GGTA1 GNA11 SPHK1 BRD2 UNC79 CGNL1 NCK2 ZBTB12 ATP10A NSG1 LAMB1 MTIF2 TJP1 RPS27L TBC1D16 KRT25 WSCD2 KRTAP11-1 FOXO1 XYLT2 SOX6 CDC20 PRDM16 SHOC2 PSD3 OR2M5 RSPH9 RIC3 AKR1E2 MAD1L1 ECPAS TBKBP1 RBM20 ZNF267 SDCCAG8 FKRP POLR3H TMEM267 SLC9A2 SNN COX6A2 RTN3 INPP5A MAPK13 GOLGA3 PRTN3 LRP1 TPBG RCBTB1 MAP3K20 FSD1L OSBPL3 HHAT DIP2C VPS13B FRMPD2 RPL26 BANP ASAP1 TSPAN9 CCDC69 FHIP2B MLN CSMD1 MTG1 MTO1 PCGF6 ARID5B EIF2AK1 TNRC6B GPAT4 PDZD2 GPBP1 TANGO2 KCNIP4 TOLLIP WHRN DPAGT1 MTFMT PALLD PCSK6 HOXD8 CACNB2 DHX8 LMF1 SRGAP2 LZIC SPTBN1 TBXAS1 PDSS2 CDK6 AGAP1 USP46 MYO1E RGS20 SFMBT2 KDM5B GABBR1 ADAMTS2 LRRC32 SSH1 KDR YWHAG NTRK1 MCM5 KLHL8 PHLDA3 ZSWIM4 FYN ZNF141 MINK1 ATP11A TARS3 SCHIP1 TIPE1 ZNF593 ELFN1 NHSL1 ADRA1B RND3 GRK6 ADGRD1 SLC16A3 MOCOS RERE NOTCH3 SUCLG2 KANSL3 DLGAP1 CDC37 USP50 VANGL1 FKBP5 CYTH2 MED26 ZNF100 SYNGR1 TRIM62 RHBG ATG2A RNF141 CPAMD8 ULK3 IRAK2 RGL1 OR9Q1 AHCTF1 KBTBD8 PAQR7 CIMAP1B SLC19A1 PLPP5 PNOC SYNPO2 UBTD2 IRAK3 MGST2 WDR5 EXOC2 EML2 CPAP PELI2 ABLIM3 TCF19 CCDC13 CLSTN1 YTHDC2 ABHD6 ZNF232 LYPD1 NLRC4 ESRP2 GANC SLC51A TBC1D5 B3GALT1 FASN FOXK2 HDAC4 SGPL1 LILRA5 TIGD2 BAHCC1 CCR1 TCP10L TTLL6 RHBDL3 INTS1 OBI1 KATNAL1 MTG2 SH3GL1 TERT PRRC2B PPP2R5C GULP1 SLC25A39 PKD1L1 MOG KDM4B CHST3 ARG2 GZMB NOS1AP FNDC3B BRD4 NOP2 ZDHHC14 GNAS KIF26A LHFPL2 TENM2 GIPR CXXC5 GNB2 TFRC ELF2 ADD1 FOXP1 WIPI2 ZNF354C MAP6 SYNE1 GABRR2 ADCY3 TNFAIP8 DYNC2LI1 ALK DYNC1H1 COL6A5 MECOM RBFA DRC11 TIPE3 NAV1 AHNAK2 OR10Q1 NOM1 PEPD DKK3 TECTA FBXL19 CHD5 FNDC4 BIK PITPNA GGT5 XPNPEP1 CD109 ENPP1 RASGEF1C MAP2K5 SETDB2 MACROH2A1 GATAD2A SH3RF3 ATG4D RASA3 ZNF133 PLEKHB2 PPP3CA HTRA1 NFYC C19orf18 RCVRN LRP5 SORD TRAPPC12 E2F5 LMNB2 RAI14 POU5F1 METTL16
